Paper: PMC6343666
Source: Rummagene, which extracts columns of genes from supplementary tables. Genes are given as human symbols even where the study used another organism, and not in the table's order.

Column: v1.xml-Table_2-Gene_name
Genes (21): BIK, CCNB2, CETP, CNR1, CXCL8, DKK1, HMGN2, JUNB, MMP3, NFKB2, NFKBIA, NR4A1, PGC, PIM1, PPIF, RASSF8, RELB, RNF149, RPS18, SCAP, SMAD7

Column: v1.xml-Table_2-Transcription_factor
Genes (29): AR, CTNNB1, FOXO1, FOXO3, GLI1, GLI2, HBP1, HIF1A, HMGA1, HMGA2, IRF9, JUN, MYC, NFKB2, NOTCH1, RBPJ, RELA, SMAD2, SMAD3, SMAD4, SP1, SREBF1, SREBF2, STAT1, STAT2, STAT3, TCF7L2, TP53, YY1

Column: v1.xml-Table_3-Gene_name
Genes (6): ABCA1, ABCG1, GATM, HBP1, PPAT, TOP1

Column: v1.xml-Table_3-Transcription_factor
Genes (9): E2F1, FOXO3, GLI1, GLI2, MYC, NR1H2, NR1H3, SP3, SREBF2
